Paper: PMC12569167
Gene lists read by software from the paper's tables and supplementary files (Rummagene). Names were converted to human gene symbols, whatever the organism studied; row order is not kept.

Column: 41598_2025_Article_21450.nxml-Table_1-Gene_name_human
Genes (16): AGT ALB APOE C3 CFH CLU CNTN1 CP CST3 ENPP2 GC HP HPX PTGDS SERPINA1 TTR
